Gene lists read by software from the paper's tables and supplementary files (Rummagene). Names were converted to human gene symbols, whatever the organism studied; row order is not kept.

Genes (1300): AADAC ABCA12 ABCA3 ABCA4 ABCA6 ABCA8 ABCA9 ABCB1 ABCC3 ABCG2 ABHD6 ABI3BP ABLIM1 ABLIM3 ACACB ACAD8 ACADL ACE ACE2 ACKR1 ACKR3 ACKR4 ACSS3 ACTR3 ACVRL1 ADAM12 ADAM28 ADAMDEC1 ADAMTS1 ADAMTS12 ADAMTS15 ADAMTS8 ADAMTS9 ADAMTSL3 ADAMTSL4 ADARB1 ADGRB3 ADGRD1 ADGRE1 ADGRE5 ADGRF1 ADGRG6 ADGRL2 ADGRL3 ADGRL4 ADH1B ADIRF ADM ADORA3 ADRA1A ADRB1 ADRB2 ADTRP AFAP1L1 AFF3 AGER AGR2 AGTPBP1 AGTR1 AGTR2 AHNAK AIF1L AKAP12 AKAP14 AKR1B10 AKT3 ALDH18A1 ALDH1A1 ALKAL2 ALOX5 ALOX5AP AMOTL1 ANGPT1 ANGPTL1 ANK2 ANKRD22 ANKRD29 ANLN ANOS1 ANP32E ANXA1 ANXA3 AOC1 AOC3 AOX1 APOL3 APOLD1 AQP1 AQP4 AQP9 ARAP2 ARAP3 ARC AREG ARGLU1 ARHGAP29 ARHGAP31 ARHGAP6 ARHGEF10 ARHGEF15 ARHGEF19 ARHGEF26 ARL13B ARRB1 ARSL ART4 ASPA ASPM ATF3 ATOH8 ATP10B ATP1A2 AURKA AZGP1 B3GALNT1 BAALC BACE2 BAIAP2L1 BCHE BCL11A BCL2A1 BCL2L15 BCL6B BDNF BEX1 BIK BIRC5 BLACAT1 BLNK BMP2 BMP5 BMP6 BMPER BMPR2 BNIP2 BRIP1 BTG2 BTNL9 BUB1 BUB1B BZW2 C11orf96 C14orf132 C1GALT1 C1QTNF7 C1orf115 C1orf162 C1orf21 C1orf53 C2CD4A C5AR1 C7 C8orf88 C9orf72 CA2 CA3 CA4 CAB39L CACNA2D2 CADM1 CALCRL CAMK2N1 CAPN8 CAPSL CARD16 CASKIN2 CAT CATSPERD CAV1 CAV2 CAVIN1 CAVIN2 CBFA2T3 CBX7 CCBE1 CCDC102B CCDC141 CCDC34 CCDC50 CCDC68 CCDC69 CCDC85A CCL2 CCL21 CCL23 CCL4 CCM2L CCN1 CCN2 CCN4 CCN5 CCNA2 CCNB1 CCNB2 CCNE2 CD160 CD1A CD207 CD24 CD274 CD300LG CD36 CD52 CD55 CD69 CD93 CDC20 CDC6 CDCA3 CDCA7 CDH1 CDH19 CDH3 CDH5 CDHR3 CDK1 CDKN1C CDKN2A CDKN2B CDKN3 CDO1 CEACAM1 CEACAM5 CEBPD CELF2 CEMIP CENPF CENPK CENPU CEP15 CEP55 CFAP251 CFAP43 CFB CFD CFL2 CFLAR CFP CH25H CHEK1 CHI3L2 CHRDL1 CHST9 CILP CILP2 CIMIP1 CLC CLDN1 CLDN11 CLDN18 CLDN2 CLDN3 CLDN5 CLEC12A CLEC14A CLEC1A CLEC2B CLEC4E CLEC5A CLIC3 CLIC5 CLIC6 CLTRN CLU CMTM2 CNKSR2 CNRIP1 CNTN6 COBL COL10A1 COL11A1 COL13A1 COL1A1 COL1A2 COL3A1 COL4A3 COL5A1 COL5A2 COL6A5 COL6A6 COL8A2 COMP CORO2B COX4I2 COX7A1 COXFA4L3 CP CPA3 CPB2 CPED1 CRABP2 CREB3L4 CRISPLD2 CRLF1 CRTAC1 CRTAM CRYAB CRYM CSF2RB CSF3 CSF3R CSRNP1 CST1 CST2 CST4 CST6 CT83 CTHRC1 CTNNAL1 CTTN CX3CL1 CX3CR1 CXCL12 CXCL13 CXCL14 CXCL2 CXCL3 CXCL5 CXCR2 CYBRD1 CYP4B1 CYRIA CYYR1 DACH1 DAPK2 DCC DCLK1 DENND2A DENND3 DEPDC1 DEPDC1B DEPDC7 DEPP1 DEPTOR DERL3 DES DIO1 DIO2 DIPK2B DIXDC1 DKK2 DLC1 DLGAP5 DLL1 DMAC2L DNAH12 DNAH14 DNAI4 DNAJB4 DNAJC12 DNAJC15 DNASE1L3 DOCK11 DOCK4 DOK5 DOK6 DPEP2 DPP4 DPP6 DPT DPY19L1 DPYSL2 DSP DST DUOX1 DUSP1 DYNC1I2 DYNLRB2 DZIP1 E2F8 EBF1 ECM1 ECM2 ECRG4 ECSCR ECT2 EDN1 EDNRB EEF1A2 EFEMP1 EFNA4 EGF EGFR EGLN3 EGR1 EGR3 EHF EIF1 EIF4E3 ELAPOR2 ELMO1 EMCN EML1 EMP1 EMP2 ENC1 ENO1 ENPP3 ENTPD3 ENTREP1 EOGT EPAS1 EPB41L2 EPB41L3 EPB41L5 EPCAM EPHX3 ERG ERICH3 ERO1A ESAM ETS1 ETV4 EYA4 EZH2 F2RL1 F8 FA2H FABP4 FAM107A FAM13C FAM162B FAM167A FAM199X FAM216B FAM43A FANCI FAP FAR2 FARP1 FAS FAT3 FAXC FAXDC2 FBLN1 FBLN5 FBXO32 FCGBP FCGR3B FCN1 FCN3 FDCSP FEN1 FERMT1 FERMT2 FEZ1 FGD5 FGF2 FGF7 FGFBP2 FGFR4 FGR FHL1 FHL2 FHL5 FIBIN FIGNL1 FILIP1 FKBP11 FKBP1B FLI1 FLRT3 FMO2 FMO3 FNDC1 FOS FOSB FOXF1 FOXM1 FPR1 FPR2 FRAS1 FRK FRMD3 FRMD5 FRY FUT2 FUT3 FUT8 FUT9 FXYD1 FXYD6 FYB2 FYN FZD4 G0S2 GABARAPL1 GADD45B GALE GALNT18 GALNT3 GALNT6 GALNT7 GATA2 GATA6 GBP1 GBP4 GCNT3 GDF10 GDF15 GFOD1 GFPT1 GFRA3 GGCT GHR GIMAP1 GIMAP4 GIMAP6 GIMAP7 GIMAP8 GINS1 GINS2 GIPC2 GJA4 GJA5 GJB2 GKN2 GLB1L2 GLB1L3 GLDN GLIPR2 GMDS GMFG GMNN GNG11 GNG2 GNLY GOLM1 GPC3 GPIHBP1 GPM6A GPM6B GPR146 GPR160 GPR65 GPR87 GPRC5A GPT2 GPX2 GPX3 GPX8 GRAMD2A GRB14 GREM1 GRIA1 GRK5 GRTP1 GSDMB GTSE1 GUCY1A2 GYPC GZMA GZMB GZMH H2BC5 HABP2 HACD1 HBB HBEGF HCAR3 HECW2 HEG1 HEY1 HHIP HIF3A HIGD1B HKDC1 HLF HMGA2 HMGB3 HMGCLL1 HMMR HOATZ HOOK1 HOXA10 HOXA5 HOXB7 HPGD HS6ST2 HSD17B6 HSPA12B HSPB6 HSPB8 HYAL1 IBSP ICAM1 ICAM2 ID1 ID3 ID4 IFRD1 IFT57 IGF2BP3 IGFBP3 IGFL2 IGSF10 IGSF9 IL17D IL18R1 IL18RAP IL1B IL1R2 IL33 IL33R IL6 IL7R INAVA INMT IQGAP3 IRAK3 IRF1 ITGA1 ITGA11 ITGA8 ITGAL ITGBL1 ITIH5 ITLN1 ITM2A ITPRIP JADE1 JAM2 JAM3 JCAD JPT1 JUNB JUND KANK2 KANK3 KCNAB1 KCNJ15 KCNJ8 KCNK1 KCNK3 KCNK5 KCNMB4 KCNN4 KCNT2 KDELR2 KDELR3 KDR KIAA0040 KIF11 KIF14 KIF15 KIF20A KIF26B KIF2C KIF4A KISS1R KL KLB KLF13 KLF2 KLF4 KLF6 KLF9 KLK10 KLK11 KLRB1 KLRC3 KLRD1 KLRF1 KNL1 KRT15 KRT4 KRT6A KRT80 LAD1 LAMA3 LAMA4 LAMP3 LAMP5 LAPTM4B LATS2 LCN2 LDB2 LDLR LEMD1 LGALS4 LGALSL LGI3 LGR4 LGSN LHFPL6 LIFR LILRA2 LILRB2 LIMCH1 LIMS2 LIN7A LMCD1 LMO2 LMO7 LPL LRCH2 LRIG3 LRRC15 LRRC31 LRRC32 LRRC46 LRRFIP1 LRRK2 LRRN3 LSAMP LSR LTBP4 LYVE1 MACC1 MAD2L1 MAFF MAL MAMDC2 MANEAL MAOB MAP2 MAP3K8 MAP7D2 MARCO MASP1 MB MCC MCEMP1 MCM2 MCM4 MCOLN3 MDK MEIS1 MELK MESP1 MFAP2 MFAP3L MFAP4 MFNG MGAM MICU3 MKI67 MLIP MME MMP1 MMP10 MMP11 MMP12 MMP13 MMP19 MMP7 MMP9 MMRN1 MMRN2 MND1 MNDA MORN5 MPDZ MS4A15 MS4A2 MS4A7 MSI2 MSLN MSR1 MSRB3 MSX1 MT1M MTARC2 MTURN MUC20 MUC5B MXRA5 MYADM MYC MYCT1 MYH10 MYH11 MYL9 MYO5B MYOC MYRF MYZAP NAMPT NAP1L5 NCAPG NCKAP5 NDC80 NDNF NDRG2 NDRG4 NEBL NEDD4L NEDD9 NEGR1 NEK2 NEK5 NELL1 NES NEXN NFASC NFIL3 NFKBIZ NGEF NHS NHSL1 NICOL1 NKG7 NLN NLRC4 NME1 NMU NOS1 NOSTRIN NOTCH4 NPNT NPR1 NPR3 NPY1R NQO1 NR4A1 NR4A2 NR4A3 NRN1 NT5E NTN4 NTNG1 NTRK2 NUF2 NUP62CL NUSAP1 NXF3 OCIAD2 OGN OLFML1 OLR1 ORC6 OSCAR OSGIN2 OSR1 OTUD1 OTULINL P2RY1 P2RY13 P2RY14 P3H2 P3H4 PADI4 PAFAH1B3 PAICS PAK6 PALMD PAPSS2 PAQR5 PBK PCDH17 PCDH7 PCDH9 PCLAF PCOLCE2 PCP4 PCP4L1 PCSK1N PCYOX1 PDE1C PDE2A PDE3B PDE4B PDE5A PDE8B PDIA4 PDIK1L PDK1 PDK4 PDLIM2 PDLIM3 PDPN PDZD2 PEAK1 PEAR1 PEBP4 PECAM1 PEG10 PGAP1 PGAP4 PGC PGM2L1 PGM5 PHACTR1 PHACTR2 PHEX PHLDA2 PHLDB2 PID1 PILRA PIP5K1B PKIB PKIG PKNOX2 PLA1A PLA2G1B PLAC8 PLAC9 PLAU PLCB4 PLCE1 PLCL1 PLCXD3 PLEK2 PLEKHH2 PLLP PLOD2 PLPP2 PLPP3 PLPP4 PLPP5 PMP22 PNMA8A PODXL POU2AF1 PPARG PPARGC1A PPARGC1B PPAT PPBP PPFIBP1 PPM1F PPP1R14A PPP1R15A PPP1R16B PRC1 PRDM11 PRDX4 PRELP PREX1 PREX2 PRF1 PRG4 PRICKLE2 PRKCB PRKCE PRKCH PROK2 PROM2 PROS1 PRR11 PSAT1 PSPH PTGDS PTGER4 PTGFRN PTGIS PTGS2 PTPN21 PTPRB PTPRD PTPRM PTTG1 PTX3 PYCR1 QKI RAB11A RAB11FIP1 RAB23 RAB8B RADX RAI2 RAMP2 RAMP3 RAP1A RAP1GAP RAPGEF4 RARRES2 RASEF RASIP1 RASL12 RASSF2 RASSF8 RBMS2 RBMS3 RBP4 RCAN1 RCC1 RCSD1 RDX RECK REEP1 RERG RETREG1 RFLNB RFX2 RGCC RGS13 RGS17 RGS18 RGS2 RHBDL2 RHOB RHOJ RIPOR2 RMI2 RND3 RNF125 RNF144B RNF182 ROBO2 ROBO4 ROPN1L ROR1 RORA RRAS RRM2 RSPO2 RSPO3 RTKN2 RTN1 RUNX1T1 RUNX2 RXFP1 S100A10 S100A12 S100A2 S100A3 S100A4 S100A8 S100A9 S1PR1 SACK1A SAMD4A SAMD5 SASH1 SBK1 SBSPON SCAI SCARA3 SCARA5 SCD5 SCEL SCG5 SCGB1A1 SCGB3A2 SCN4B SCN7A SCNN1G SDC1 SECISBP2L SELE SELENOP SELP SEMA3E SEMA3G SEMA5A SEMA6A SEMA6D SEPTIN10 SEPTIN8 SERINC2 SERPINA3 SERPIND1 SERPING1 SERTM1 SETBP1 SEZ6L2 SFN SFRP2 SFRP4 SFTPB SFTPC SFTPD SFXN1 SGCE SGCG SGPP2 SH2D1B SH2D3C SH3BP5 SH3GL2 SH3GL3 SHANK3 SHC3 SHCBP1 SHROOM4 SIK1 SIK2 SIRPB1 SIX1 SIX4 SLC14A1 SLC16A6 SLC16A7 SLC19A3 SLC1A1 SLC1A4 SLC1A7 SLC22A4 SLC2A1 SLC2A3 SLC2A5 SLC35F2 SLC39A11 SLC39A8 SLC44A5 SLC46A2 SLC50A1 SLC5A3 SLC5A9 SLC67A1 SLC6A14 SLC6A4 SLC7A11 SLCO2A1 SLFN13 SLIT2 SLIT3 SLPI SMAD6 SMAD9 SMIM22 SMIM31 SMPDL3B SNCA SNRK SNTN SNX1 SOCS2 SOCS3 SORBS1 SORBS2 SORD SOSTDC1 SOX17 SOX2 SOX4 SOX5 SOX7 SOX9 SPAG4 SPAG6 SPARCL1 SPART SPDEF SPIDR SPINK1 SPINK5 SPMIP6 SPOCK2 SPP1 SPRYD7 SPTBN1 SPX SRD5A1 SRD5A3 SRGN SRPX SRPX2 SSTR1 ST14 ST6GALNAC1 ST6GALNAC3 ST6GALNAC5 STARD13 STEAP3 STIL STK31 STK39 STON1 STX11 STXBP6 STYK1 SUGCT SULF1 SULT1C2 SUSD2 SUSD4 SVEP1 SYNC SYNE1 SYNM SYNPO2 TACC1 TAL1 TBX2 TBX3 TBX5 TCEAL2 TCEAL7 TCF21 TCN1 TDO2 TDRKH TEK TENM4 TENT5B TESC TFAP2A TFF1 TGFBR2 TGFBR3 THBD THBS2 THSD7A THY1 TIE1 TIMP3 TINCR TJP2 TK1 TLCD1 TLR4 TLR8 TM4SF4 TM6SF1 TMC5 TMCC3 TMED3 TMEM100 TMEM106B TMEM139 TMEM177 TMEM178A TMEM204 TMEM45B TMEM47 TMEM88 TMOD1 TMPRSS11E TMPRSS4 TMT1A TMT1B TMTC1 TNC TNFAIP3 TNFRSF10D TNNC1 TNPO1 TNS1 TOP2A TOP6BL TOX2 TOX3 TPBG TPPP TPPP3 TPSAB1 TPSB2 TPX2 TRHDE TRIM2 TRIM59 TRPC6 TSPAN12 TSPAN18 TSPAN6 TSPAN7 TTC28 TTK TTLL7 TTN TUBB1 TUBB2B TUBB6 TXNDC17 TXNL1 TYMS UACA UBE2C UBE2T UGT2B15 UGT8 UHRF1 UNC5CL UPK3B USP53 VAPA VCAN VEPH1 VGLL3 VIPR1 VNN2 VSIG1 VSIG4 VSIR VWA3B VWF WASF3 WDR72 WFDC2 WFS1 WIF1 WNT2B XDH XPR1 YME1L1 ZBBX ZBED2 ZBTB16 ZC3H12C ZEB1 ZEB2 ZFP36 ZNF331 ZNF366 ZNF385B ZNF423 ZNF750 ZWINT
Column: sj-xls-2-tct-10.1177_15330338211060202.xls-GSE19804-Gene_symbol
Caption: sj-xls-2-tct-10.1177_15330338211060202 - Supplemental material for Identification and Integrate Analysis of Key Biomarkers for Diagnosis and Prognosis of Non-Small Cell Lung Cancer Based on Bioinformatics Analysis  Click here for additional data file

Genes (7): ARF5 CCNA2 CCNB1 CCNB2 CDC20 KIF11 TOP2A
Column: sj-xls-7-tct-10.1177_15330338211060202.xls-Results-Unnamed_2; sj-xls-9-tct-10.1177_15330338211060202.xls-Results-Unnamed_2; sj-xls-8-tct-10.1177_15330338211060202.xls-Results-Unnamed_2
Caption: sj-xls-7-tct-10.1177_15330338211060202 - Supplemental material for Identification and Integrate Analysis of Key Biomarkers for Diagnosis and Prognosis of Non-Small Cell Lung Cancer Based on Bioinformatics Analysis  Click here for additional data file

Genes (951): ABCA10 ABCA12 ABCA3 ABCA6 ABCA8 ABCA9 ABCC3 ABCC9 ABCG2 ABI3BP ABLIM3 ACACB ACADL ACKR4 ACOXL ACSS3 ACTG2 ACTN2 ACVRL1 ADAM12 ADAM28 ADAMDEC1 ADAMTS1 ADAMTS8 ADAMTS9 ADAMTSL3 ADARB1 ADCY4 ADGRB3 ADGRD1 ADGRE1 ADGRE3 ADGRE5 ADGRF1 ADGRF5 ADGRL2 ADGRL3 ADGRL4 ADH1A ADH1B ADIRF ADRA1A ADTRP AFAP1L1 AFF3 AGBL1 AGER AGR2 AGTR1 AGTR2 AHNAK2 AIM2 AK4 AKAP12 AKR1B10 AKT3 ALDH18A1 ALOX5 AMOTL1 ANGPT1 ANGPTL1 ANKRD1 ANKRD22 ANKRD29 ANLN ANO2 ANOS1 ANXA3 AOC3 AOX1 APOBEC3B AQP4 AQP9 ARHGAP11A ARHGAP18 ARHGAP29 ARHGAP31 ARHGAP44 ARHGAP6 ARHGEF26 ARHGEF6 ARRB1 ARSL ART4 ASF1B ASPA ASPM ATP10B ATP6V1C2 AURKA B3GALNT1 B3GNT3 BAAT BCHE BCL2L15 BCL6B BLM BLNK BMAL2 BMPER BMPR2 BRIP1 BTNL9 BUB1 BUB1B BZW2 C10orf67 C12orf56 C1QTNF7 C1orf162 C1orf87 C7 C8B CA4 CAB39L CABCOCO1 CACNA1D CACNA2D2 CALCRL CAMK2N1 CASKIN2 CASP12 CASQ2 CASS4 CAV1 CAVIN1 CAVIN2 CBLC CCBE1 CCDC102B CCDC141 CCDC39 CCDC68 CCL19 CCN1 CCNA2 CCNB1 CCNB2 CCNE2 CD180 CD24 CD27 CD34 CD36 CD52 CD5L CD79A CD93 CDC20 CDC45 CDC6 CDCA2 CDCA7 CDCA8 CDH13 CDH19 CDH3 CDH5 CDHR3 CDK1 CDKN3 CDO1 CEACAM1 CEACAM5 CEACAM7 CELF2 CENPE CENPF CENPI CENPK CENPU CEP126 CEP55 CES1 CFAP161 CFAP276 CFAP43 CFAP47 CFAP91 CFB CFD CFL2 CFLAR CGNL1 CHEK1 CHI3L1 CHI3L2 CHIT1 CHN1 CHRDL1 CHRNA5 CHST9 CIMIP1 CIT CKAP2L CKS1B CKS2 CLDN1 CLDN18 CLEC12A CLEC14A CLEC1A CLEC3B CLEC4E CLIC5 CNTN6 COL10A1 COL17A1 COL1A1 COL3A1 COL6A5 COL6A6 COXFA4L3 CP CPB2 CPED1 CR2 CRABP2 CRTAC1 CRYAB CSF3R CSRNP1 CST1 CTHRC1 CTNNAL1 CX3CR1 CXCL13 CXCL14 CXCL2 CXCL9 CXCR1 CXCR2 CYBRD1 CYP24A1 CYP2B6 CYP4B1 CYYR1 DACH1 DAPK2 DCC DENND2A DENND3 DEPDC1 DEPP1 DEPTOR DES DGKG DISP1 DKK1 DKK2 DLC1 DLGAP5 DMBT1 DNA2 DNAH12 DNAH14 DNAH6 DNAI3 DNAJB4 DNASE1L3 DNM3 DOCK11 DOCK4 DOCK9 DPP4 DPT DPYSL2 DSC3 DSG2 DSG3 DSP DST DTHD1 DTL DUOX1 DYNLT5 ECRG4 ECT2 EDIL3 EDN1 EDNRB EFNA4 EFNB2 EHF ELAPOR2 ELMO1 EMCN EML1 EMP2 ENG ENTREP1 EOGT EPAS1 EPB41L2 EPHX3 ERBB4 ERG ESAM ESCO2 ESYT3 ETNK2 ETV4 ETV5 EXO1 EYA4 EZH2 F11 F8 FABP4 FAM107A FAM111B FAM13C FAM162B FAM184A FAM216B FANCI FAP FAR2 FAT3 FAT4 FAXDC2 FBLN5 FBXO32 FCGBP FCN3 FCRL5 FDCSP FERMT1 FERMT2 FFAR4 FGD5 FGF10 FGF14 FGFBP2 FGFR4 FHL1 FHL5 FIBIN FILIP1 FLACC1 FLI1 FLT1 FMO2 FMO3 FOS FOSB FOXF1 FOXM1 FPR2 FRK FRMD3 FUT2 FUT8 FYB2 FZD4 GALNT13 GALNT18 GALNT7 GATA2 GBP4 GCNT3 GDF15 GFRA3 GFUS GGCT GHR GIMAP4 GIMAP6 GIMAP7 GIMAP8 GINS1 GINS2 GIPC2 GJA5 GJB2 GJB6 GKN2 GLB1L3 GLDN GLIPR2 GMFG GMNN GNG11 GOLM1 GPC3 GPC5 GPD1 GPM6A GPM6B GPR146 GPR160 GPR87 GPT2 GPX2 GRAMD2A GREM1 GRHL1 GRHL2 GRIA1 GRK5 GSDMC GSTM5 GUCY1A2 GYPC GYPE H1-0 H1-5 H2AC13 H2AC14 H2AC15 H2AC17 H2AC4 H2AC8 H2BC12 H2BC14 H2BC3 H2BC5 H3C10 H3C11 H3C12 H3C2 H4C13 H4C14 H4C15 HABP2 HACD4 HBB HBEGF HECW2 HEG1 HELLS HHIP HIF3A HIGD1B HMGA1 HMGB3 HMGCLL1 HMMR HNF4G HOOK1 HOXA5 HPGD HPGDS HS6ST2 HSD17B6 HSPB6 HSPB8 ICAM2 IER3 IGF2BP3 IGFBP3 IGSF10 IL18RAP IL2RA IL33 IL33R IL3RA IL5RA IL6 IL7R IQCN IQGAP3 IQUB IRAK3 ITGA11 ITGA2 ITGA5 ITGA8 ITGB4 ITIH5 ITLN2 ITM2A JAM2 JAM3 JAML JCAD KCNK3 KCNK5 KCNMB4 KCNT2 KDELR3 KDR KHDRBS2 KIF11 KIF14 KIF15 KIF18A KIF20A KIF23 KIF2C KIF4A KL KLF4 KLRD1 KLRF1 KNL1 KNTC1 KPNA2 KRT15 KRT17 KRT19 KRT5 KRT6A KRT6B LAD1 LAMA3 LAMA4 LAMP3 LAPTM4B LCN2 LDB2 LGI3 LGR4 LHFPL6 LIFR LIMCH1 LIN7A LMCD1 LMO7 LMOD1 LPL LRCH2 LRRC31 LRRC32 LRRC36 LRRC49 LRRFIP1 LRRK2 LRRN3 LRRTM4 LTBP4 LYVE1 MAD2L1 MAMDC2 MAOB MAP2 MARCO MCEMP1 MCM4 MCOLN3 MEIS1 MELK MFAP4 MGAM MKI67 MME MMP1 MMP10 MMP11 MMP12 MMP13 MMP19 MMP7 MMP9 MMRN1 MMRN2 MND1 MNDA MPDZ MRC1 MROH6 MS4A1 MS4A15 MSR1 MSRB3 MT1M MUC21 MXRA5 MYADM MYBL2 MYCT1 MYH10 MYH11 MYL9 MYLK MZB1 NCALD NCAPG NCAPH NCF2 NCKAP5 NDC80 NDNF NDRG4 NEBL NECAB1 NECTIN4 NEDD9 NEGR1 NEK2 NET1 NEXN NLN NLRC4 NOSTRIN NOTCH4 NPNT NPR1 NPR3 NQO1 NR4A1 NRG1 NRN1 NT5E NTNG1 NTS NUF2 NUSAP1 NXF3 OCIAD2 OGN OLFML1 OLR1 OR5P2 OR5P3 OTUD1 OVCH1 OVCH2 P2RY14 P3H2 PAICS PALMD PAPSS2 PAQR5 PAX9 PBK PCDH12 PCDH15 PCDH17 PCLAF PCOLCE2 PCP4L1 PDE1C PDE3B PDE5A PDE8B PDIA4 PDK1 PDK4 PDLIM3 PDZD2 PEAK1 PEAR1 PEBP4 PECAM1 PEG10 PERP PFKP PGC PGM2L1 PGM5 PHACTR1 PHEX PIEZO2 PIP5K1B PKHD1L1 PLA1A PLA2G1B PLA2G4F PLA2G7 PLAC8 PLAU PLCB4 PLCE1 PLEK2 PLEKHH2 PLK1 PLK4 PLPP2 PLSCR4 PMAIP1 PODXL POPDC1 POSTN PPARG PPARGC1A PPAT PPBP PPP1R15A PRC1 PRELP PREX2 PRG4 PRICKLE2 PRKCE PRKD1 PRKG1 PRKG2 PROS1 PRR11 PSAT1 PTGIS PTHLH PTPN21 PTPRB PTPRD PTPRM PTPRZ1 PTTG1 PYCR1 QKI RAB11FIP1 RAB25 RAD51AP1 RALGPS2 RAMP2 RAMP3 RANBP3L RAPGEF4 RASSF2 RASSF6 RBMS2 RBMS3 RBP4 RECK RERG RFC4 RFX2 RGCC RGN RGS1 RGS22 RGS9 RHBDL2 RHOJ RNF128 RNF144B RNF182 RNF43 ROBO2 ROBO4 ROPN1L ROR1 RP1 RPL39L RRM2 RSPH4A RTKN2 RUNX1T1 RXFP1 RYR2 S100A12 S100A14 S100A2 S100A3 S100A4 S100A8 S1PR1 SACK1A SACK1B SASH1 SBSPON SCEL SCGB1A1 SCN1A SCN7A SCUBE1 SECISBP2L SELP SEMA3B SEMA3D SEMA3E SEMA4B SEMA5A SEMA6A SEMA6D SERINC2 SERPINB13 SERPINB4 SERPINB5 SERPINE2 SERTM1 SESN1 SFN SFTPC SFTPD SFXN1 SGCE SGIP1 SGMS2 SGO1 SGPP2 SH2D3C SH3D19 SHANK3 SHMT2 SHROOM4 SIRPB1 SIX1 SKA3 SLAMF7 SLC11A1 SLC16A12 SLC16A9 SLC19A3 SLC1A1 SLC1A4 SLC2A1 SLC35F2 SLC39A8 SLC44A5 SLC50A1 SLC5A4 SLC6A4 SLC7A11 SLC7A5 SLCO2A1 SLCO4C1 SLIT2 SLIT3 SMAD6 SMAD9 SMPDL3B SNX25 SOCS2 SORBS1 SORD SOSTDC1 SOX2 SOX5 SPAG5 SPARCL1 SPINK1 SPN SPOCK2 SPP1 SPRR2A SPTBN1 SRD5A3 SRPX ST14 ST6GALNAC1 ST6GALNAC2 ST6GALNAC3 ST6GALNAC5 ST8SIA6 STAC STARD13 STARD8 STARD9 STEAP1 STEAP1B STIL STK32A STK39 STX11 STXBP6 SULF1 SULT1C4 SUSD2 SYCP2L SYNE1 SYNPO2 TACC1 TARP TBX3 TBX4 TBX5 TCF21 TCN1 TDO2 TEK TFAP2A TFAP2C TGFB2 TGFBR2 TGFBR3 THBD THBS2 THY1 TICRR TIE1 TIMP3 TK1 TLCD1 TLL1 TLR4 TM6SF1 TMEM100 TMEM156 TMEM204 TMEM212 TMEM232 TMEM45B TMEM47 TMEM63C TMEM74B TMEM88 TMOD1 TMPRSS11A TMPRSS11D TMPRSS11E TMPRSS4 TMT1B TMTC1 TNFRSF21 TNNC1 TNR TNS1 TNS2 TNS4 TOP2A TOP6BL TOX3 TP63 TPPP3 TPX2 TREM1 TRHDE TRIM2 TRIM59 TRPC6 TSPAN12 TSPAN18 TSPAN7 TTK TTLL7 TTN TYMS UACA UBE2T UHRF1 UPK1B UQCC2 VEPH1 VGLL3 VIPR1 VNN2 VSIG1 VSIG4 VTCN1 VWA3A VWF WASF3 WDHD1 WDR17 WDR49 WDR72 WFDC2 WFS1 WIF1 WWC2 XDH XRCC2 ZBBX ZBTB16 ZEB1 ZEB2 ZFPM2 ZNF385B ZNF750
Column: sj-xls-3-tct-10.1177_15330338211060202.xls-GSE44077-Gene_symbol
Caption: sj-xls-3-tct-10.1177_15330338211060202 - Supplemental material for Identification and Integrate Analysis of Key Biomarkers for Diagnosis and Prognosis of Non-Small Cell Lung Cancer Based on Bioinformatics Analysis  Click here for additional data file

Genes (585): ABCA3 ABCA6 ABCA8 ABCG2 ABI3BP ABLIM3 ACACB ACADL ACKR4 ACSS3 ACVRL1 ADAM12 ADAM28 ADAMDEC1 ADAMTS1 ADAMTS8 ADAMTS9 ADAMTSL3 ADARB1 ADGRD1 ADGRE1 ADGRE5 ADGRL2 ADGRL4 ADH1B ADIRF ADTRP AFAP1L1 AFF3 AGER AGTR1 AGTR2 AKAP12 AKR1B10 ALDH18A1 ALOX5 ANGPT1 ANGPTL1 ANKRD22 ANKRD29 ANLN ANOS1 ANXA3 AOC3 AOX1 AQP4 AQP9 ARHGAP29 ARHGAP31 ARHGAP6 ARHGEF26 ARRB1 ART4 ASPA ASPM ATP10B AURKA BCHE BCL6B BRIP1 BTNL9 BUB1 BUB1B BZW2 C1QTNF7 C1orf162 C7 CA4 CAB39L CACNA2D2 CALCRL CAMK2N1 CASKIN2 CAV1 CAVIN1 CAVIN2 CCBE1 CCDC102B CCDC68 CCN1 CCNA2 CCNB1 CCNB2 CCNE2 CD24 CD36 CD52 CD93 CDC20 CDC6 CDCA7 CDH19 CDH3 CDH5 CDK1 CDKN3 CDO1 CEACAM1 CEACAM5 CELF2 CENPF CENPK CENPU CEP55 CFB CFD CFL2 CFLAR CHEK1 CHI3L2 CHRDL1 CIMIP1 CLDN1 CLDN18 CLEC12A CLEC14A CLEC1A CLEC4E CLIC5 CNTN6 COL10A1 COL1A1 COL3A1 COL6A6 COXFA4L3 CP CPB2 CPED1 CRABP2 CRTAC1 CSF3R CSRNP1 CST1 CTHRC1 CTNNAL1 CX3CR1 CXCL13 CXCL14 CXCL2 CXCR2 CYBRD1 CYP4B1 CYYR1 DACH1 DAPK2 DENND2A DENND3 DEPDC1 DEPP1 DES DKK2 DLC1 DLGAP5 DNAH14 DNAJB4 DNASE1L3 DOCK11 DOCK4 DPT DPYSL2 DSP DST DUOX1 ECRG4 ECT2 EDN1 EDNRB EFNA4 EHF ELAPOR2 ELMO1 EMCN EML1 EMP2 ENTREP1 EPAS1 EPHX3 ERG ESAM ETV4 EYA4 EZH2 F8 FABP4 FAM107A FAM13C FAM162B FANCI FAP FAR2 FAT3 FAXDC2 FBLN5 FBXO32 FCN3 FERMT1 FERMT2 FGD5 FGFR4 FHL1 FHL5 FIBIN FILIP1 FLI1 FMO2 FMO3 FOS FOSB FOXF1 FOXM1 FPR2 FRK FRMD3 FUT2 FZD4 GALNT18 GALNT7 GATA2 GCNT3 GGCT GIMAP4 GIMAP6 GIMAP7 GIMAP8 GINS1 GINS2 GIPC2 GJA5 GJB2 GKN2 GLDN GLIPR2 GMFG GMNN GNG11 GOLM1 GPC3 GPM6A GPM6B GPR146 GPR87 GPT2 GPX2 GRAMD2A GREM1 GRIA1 GRK5 GUCY1A2 GYPC H2BC5 HBB HBEGF HECW2 HEG1 HHIP HIF3A HIGD1B HMGB3 HMMR HOOK1 HOXA5 HPGD HS6ST2 HSD17B6 HSPB6 HSPB8 ICAM2 IGF2BP3 IGFBP3 IGSF10 IL18RAP IL33 IL33R IL6 IL7R IQGAP3 IRAK3 ITGA11 ITGA8 ITIH5 ITM2A JAM2 JAM3 JCAD KCNK3 KCNT2 KDELR3 KDR KIF11 KIF14 KIF15 KIF20A KIF2C KIF4A KL KLF4 KLRD1 KLRF1 KNL1 KRT15 KRT6A LAD1 LAMP3 LAPTM4B LCN2 LDB2 LGI3 LGR4 LHFPL6 LIFR LIMCH1 LIN7A LMCD1 LMO7 LPL LRCH2 LRRC32 LRRFIP1 LRRK2 LRRN3 LTBP4 LYVE1 MAD2L1 MAMDC2 MAOB MAP2 MARCO MCEMP1 MCM4 MCOLN3 MELK MFAP4 MGAM MKI67 MME MMP1 MMP10 MMP11 MMP12 MMP13 MMP19 MMP7 MMP9 MMRN1 MMRN2 MND1 MNDA MS4A15 MSR1 MSRB3 MT1M MXRA5 MYADM MYCT1 MYH10 MYH11 MYL9 NCAPG NCKAP5 NDC80 NDNF NEBL NEDD9 NEGR1 NEK2 NEXN NLN NLRC4 NOSTRIN NOTCH4 NPNT NPR1 NQO1 NR4A1 NTNG1 NUF2 NUSAP1 OCIAD2 OGN OLFML1 OLR1 OTUD1 P2RY14 P3H2 PAICS PALMD PAPSS2 PAQR5 PBK PCDH17 PCLAF PCOLCE2 PDE3B PDE5A PDE8B PDIA4 PDK1 PDK4 PDLIM3 PDZD2 PEAK1 PEAR1 PEBP4 PECAM1 PGC PGM2L1 PGM5 PHACTR1 PIP5K1B PLA1A PLA2G1B PLAC8 PLAU PLCB4 PLCE1 PLEK2 PLEKHH2 PLPP2 PODXL PPARG PPARGC1A PPAT PPBP PPP1R15A PRC1 PRELP PREX2 PRICKLE2 PRKCE PROS1 PRR11 PSAT1 PTGIS PTPN21 PTPRB PTPRM PTTG1 PYCR1 QKI RAB11FIP1 RAMP2 RAMP3 RAPGEF4 RASSF2 RBMS2 RBMS3 RBP4 RECK RERG RFX2 RGCC RHBDL2 RHOJ RNF144B RNF182 ROBO2 ROBO4 ROR1 RRM2 RTKN2 RUNX1T1 RXFP1 S100A12 S100A2 S100A3 S100A4 S100A8 S1PR1 SACK1A SASH1 SBSPON SCEL SCGB1A1 SCN7A SECISBP2L SELP SEMA5A SEMA6A SERINC2 SERTM1 SFN SFTPC SFTPD SFXN1 SGCE SGPP2 SH2D3C SHANK3 SHROOM4 SIRPB1 SIX1 SLC19A3 SLC1A1 SLC1A4 SLC2A1 SLC39A8 SLC44A5 SLC6A4 SLC7A11 SLCO2A1 SLIT2 SLIT3 SMAD6 SMAD9 SOCS2 SORBS1 SORD SOSTDC1 SOX2 SPARCL1 SPINK1 SPOCK2 SPP1 SPTBN1 SRD5A3 SRPX ST14 ST6GALNAC3 ST6GALNAC5 STARD13 STIL STX11 STXBP6 SULF1 SUSD2 SYNE1 SYNPO2 TACC1 TBX5 TCF21 TCN1 TDO2 TEK TFAP2A TGFBR2 TGFBR3 THBD THBS2 THY1 TIE1 TIMP3 TK1 TLCD1 TLR4 TM6SF1 TMEM100 TMEM204 TMEM47 TMEM88 TMOD1 TMPRSS11E TMPRSS4 TNNC1 TNS1 TOP2A TOX3 TPPP3 TPX2 TRHDE TRIM2 TRIM59 TRPC6 TSPAN12 TSPAN7 TTK TTN TYMS UBE2T UHRF1 VEPH1 VGLL3 VIPR1 VNN2 VSIG4 VWF WASF3 WDR72 WFS1 WIF1 XDH ZBTB16 ZEB1 ZEB2 ZNF385B ZNF750
Column: sj-xls-4-tct-10.1177_15330338211060202.xls-Sheet2-Unnamed_1
Caption: sj-xls-4-tct-10.1177_15330338211060202 - Supplemental material for Identification and Integrate Analysis of Key Biomarkers for Diagnosis and Prognosis of Non-Small Cell Lung Cancer Based on Bioinformatics Analysis  Click here for additional data file

Genes (770): ABCA3 ABCA8 ABCC3 ABI3BP ACACB ACADL ACKR1 ACKR4 ADAM12 ADAMDEC1 ADAMTS1 ADAMTS12 ADAMTS8 ADAMTSL3 ADAMTSL4 ADARB1 ADGRD1 ADGRF5 ADGRL2 ADH1B ADH7 ADIRF ADRB1 ADRB2 ADTRP AFF3 AGBL1 AGER AGR3 AGTR1 AGTR2 AHNAK2 AKAP12 AKR1B10 ALDH3B2 ALKAL2 ALOX15B ALOX5 ALOX5AP ANGPT1 ANGPTL1 ANK2 ANKRD1 ANKRD22 ANKRD29 ANLN ANOS1 ANP32E ANXA1 ANXA3 AOC3 AOX1 APOBEC3B APOC1 AQP1 AQP4 AREG ARHGAP29 ARHGAP44 ARHGAP6 ARHGEF26 ARRB1 ASPA ASPM ATAD2 ATOH8 ATP11B ATP8A1 AURKA AURKB BAIAP2L1 BCHE BCL11A BIRC5 BMAL2 BMP2 BMP5 BMP7 BNC1 BRIP1 BTNL9 BUB1 BUB1B C11orf96 C14orf132 C16orf54 C16orf89 C1QTNF7 C1orf116 C1orf162 C4BPA C5AR1 C7 C8B CA12 CA2 CA4 CAB39L CACNA2D2 CADM1 CALCRL CALML3 CAMK2N1 CAPN3 CAV1 CAV2 CAVIN2 CCBE1 CCDC141 CCDC34 CCDC85A CCL2 CCM2L CCN4 CCN5 CCNA2 CCNB1 CCNB2 CCNE2 CD24 CD300LF CD300LG CD36 CD52 CD55 CD69 CD83 CDC20 CDC45 CDC6 CDCA3 CDCA5 CDCA7 CDCA8 CDH3 CDH5 CDK1 CDKN3 CDO1 CDT1 CEACAM5 CEBPD CELF2 CENPE CENPF CENPN CENPU CENPW CEP55 CERS6 CES1 CFAP251 CFD CFLAR CHEK1 CHI3L2 CHRDL1 CLCA2 CLDN1 CLDN18 CLDN5 CLEC14A CLIC3 CLIC5 CLU COBL COCH COL10A1 COL11A1 COL12A1 COL1A1 COL1A2 COL3A1 COL4A3 COL5A1 COL5A2 COL6A6 COMP COX7A1 COXFA4L3 CP CPA3 CPB2 CPED1 CPM CRABP2 CRACDL CRIP1 CSF3 CSRNP1 CST1 CST6 CTHRC1 CTSV CTTN CX3CR1 CXCL13 CXCL14 CXCL2 CXCL3 CXCL6 CXCR2 CYP24A1 CYP2B6 CYP4B1 CYYR1 DACH1 DAPK2 DAPL1 DENND3 DEPDC1 DLC1 DLGAP5 DLX5 DMBT1 DNALI1 DNASE1L3 DOCK4 DPEP2 DSC3 DSG2 DSG3 DSP DST DTL DUOX1 E2F7 E2F8 ECE2 ECRG4 ECSCR ECT2 EDN1 EDNRB EFEMP1 EGLN3 EGR1 EMCN EMP2 ENO1 ENTREP1 EPAS1 EPB41L5 ERG ERO1A ESAM ESRP1 EXO1 EZH2 F12 F8 FABP4 FAM107A FAM13C FAM162B FANCI FAP FAXDC2 FBLN5 FBP1 FBXO32 FCER1A FCN1 FCN3 FEN1 FERMT1 FGD5 FGFBP1 FGFBP2 FGFR4 FGR FHL1 FHL5 FIBIN FIGNL1 FILIP1 FLRT3 FMO2 FNDC1 FOLR1 FOS FOSB FOXA2 FOXD1 FOXE1 FOXF1 FOXM1 FRMD3 FRY FSCN1 FST FXYD1 GADD45B GALNT14 GATA6 GBP6 GCLC GCNT3 GDF10 GGH GGTA1 GGTLC1 GIMAP1 GIMAP6 GIMAP7 GIMAP8 GINS1 GINS2 GJB2 GJB3 GJB6 GKN2 GLB1L3 GLDN GLIPR2 GMFG GNG11 GNLY GOLM1 GPD1 GPIHBP1 GPM6A GPM6B GPR146 GPR87 GPRC5A GPT2 GPX2 GPX3 GRAMD2A GREM1 GRHL1 GRIA1 GRK5 GSAP GTSE1 GUCY1A2 HBB HBEGF HCAR3 HELLS HHIP HIGD1B HJURP HLF HMGA2 HMGB3 HMMR HORMAD1 HOXA5 HPGD HPGDS HS6ST2 HSD17B6 HSPA12B HYAL1 ICAM1 ICAM2 ICAM4 ID4 IFT57 IGF2BP3 IGFBP2 IGFBP3 IGSF10 IGSF9 IL20RB IL33 IL33R IL6 INAVA INMT IRF6 ITGA8 ITGB4 ITIH5 ITM2A IVL JAM2 JAML JCAD JMJD1C KANK3 KCNJ15 KCNK3 KCNT2 KCTD1 KIF11 KIF14 KIF15 KIF20A KIF23 KIF26B KIF2C KIF4A KL KLF2 KLF4 KMO KNL1 KRT13 KRT14 KRT15 KRT16 KRT5 KRT6A KRT6B KRTDAP LAMP3 LAPTM4B LDB2 LGR4 LGSN LIFR LIMCH1 LIMS2 LIN7A LMO3 LMO7 LOX LPL LRRC15 LRRC36 LRRFIP1 LRRK2 LRRN3 LST1 LY6D LY6K LY86 LYPD3 LYVE1 MACROD2 MAD2L1 MAGEA4 MAGEA6 MAMDC2 MAOB MAP3K8 MARCO MCEMP1 MCM10 MCM2 MCM4 MELK MELTF MFAP4 MFNG MGP MKI67 MLPH MME MMP1 MMP10 MMP11 MMP12 MMP19 MMP28 MMP3 MMP7 MMP9 MMRN1 MMRN2 MNDA MRC1 MS4A15 MS4A2 MS4A7 MSLN MSR1 MT1M MTARC2 MXRA5 MYCT1 MYH11 MYRF MYZAP N4BP2L1 NAMPT NAPSA NCAPD2 NCAPG NCAPG2 NCAPH NCKAP5 NDC80 NDNF NEBL NECAB1 NEDD4L NEK2 NETO2 NEXN NKX2-1 NMU NOSTRIN NPNT NPR1 NQO1 NR3C2 NR4A1 NR4A2 NR4A3 NRGN NTN4 NTS NUF2 NUSAP1 OGN OIP5 OLR1 OR5P2 P3H4 PAICS PALMD PAQR5 PBK PCDH7 PCDH9 PCLAF PCOLCE2 PDK4 PDZD2 PEBP4 PECAM1 PERP PFN2 PGC PGM5 PHACTR1 PI3 PID1 PIGR PIGX PIP5K1B PITX1 PKHD1L1 PKP1 PLA2G1B PLAAT1 PLAC9 PLAU PLEKHH2 PLLP PLOD2 PLPP2 POLE2 POSTN PPARG PPAT PPBP PPP1R14A PPP1R15A PRAME PRC1 PRKCE PROK2 PROM2 PRR11 PSAT1 PTGDS PTGFRN PTHLH PTPN21 PTPRB PTPRM PTPRZ1 PTTG1 QKI RAB11FIP1 RACGAP1 RAD51 RAD51AP1 RAI2 RAMP2 RAMP3 RASEF RASGRF1 RASIP1 RBMS3 RBP4 RFC4 RGCC RGS13 RHCG RHOJ RMI2 RNASE4 ROBO4 RPL39L RRAD RRM2 RTKN2 RXFP1 S100A10 S100A12 S100A2 S100A4 S100A7 S100A8 SACK1A SACK1B SACK1C SACK1D SACK1F SCARA5 SCEL SCG5 SCGB1A1 SCGB3A1 SCGB3A2 SCN4B SCN7A SELE SELENBP1 SELENOI SELP SEMA3G SEMA5A SEMA6A SEPTIN8 SERPINA1 SERPINB13 SERPINB3 SERPINB4 SERPINB5 SERPINE2 SERTM1 SESN3 SFN SFTA2 SFTPB SFTPC SFTPD SGCG SGMS2 SH2D3C SHE SHMT2 SIX1 SIX4 SLC11A1 SLC16A1 SLC1A1 SLC1A4 SLC26A9 SLC2A1 SLC34A2 SLC39A8 SLC46A2 SLC4A4 SLC6A14 SLC6A4 SLC6A8 SLC7A11 SLC7A5 SLCO2A1 SLIT2 SMAD6 SMAD9 SNTN SOCS2 SORBS1 SORBS2 SOSTDC1 SOX17 SOX2 SOX7 SPAG5 SPC25 SPIDR SPINK1 SPOCK1 SPOCK2 SPP1 SPRR1A SPRR1B SPRR2B SPRR3 SPTBN1 SRD5A1 SRPX SRPX2 SSTR1 ST6GALNAC1 ST6GALNAC5 ST8SIA6 STARD13 STEAP1 STEAP4 STIL STX11 STXBP6 SULF1 SULT1C4 SUSD2 SUSD4 SYNPO2 TAL1 TCF21 TEK TENM2 TFAP2A TGFBR3 THBD THBS2 TIE1 TIMELESS TK1 TM4SF18 TM6SF1 TMC5 TMEM100 TMEM117 TMEM125 TMEM139 TMEM158 TMEM163 TMEM178A TMEM273 TMPRSS4 TNFRSF21 TNNC1 TNS1 TNS2 TOP2A TOX3 TP63 TPPP3 TPSAB1 TPSB2 TPX2 TREM1 TRIM29 TRIM59 TRIP13 TSPAN12 TSPAN7 TSPAN8 TTK TTLL7 TYMS TYROBP UBE2C UBE2S UBE2T UCHL1 UGT8 UHRF1 ULBP2 UPK1B UPK3B VAPA VEPH1 VGLL3 VIPR1 VSIG2 VSIG4 VSNL1 VWF WDR72 WIF1 XDH ZBED2 ZBTB16 ZEB2 ZFP36 ZNF385B ZNF750 ZWINT
Column: sj-xls-4-tct-10.1177_15330338211060202.xls-Sheet3-Unnamed_4

Paper: PMC8649439
